Paper: PMC9899247
Gene lists read by software from the paper's tables and supplementary files (Rummagene). Names were converted to human gene symbols, whatever the organism studied; row order is not kept.

Column: 41467_2023_35995_MOESM6_ESM.xlsx-Sheet1-Supplementary_Data_4_Mutation_validation_by_Sanger_sequencing
Caption: and TA vector clones showed that the true positive rate was 93.9% (Supplementary Data **4**)  Supplementary Data 4
Genes (28): ADGRV1, ANK2, ANKRD36, ARID1A, ASTN1, ATM, BAP1, BSN, CDKN2A, CFAP46, CNTNAP5, CSMD3, CYLD, DNHD1, EP300, GLDC, GPR158, KIF1A, MAGEC1, MAP1A, MUC3A, NFKBIA, PKP4, RYR1, RYR2, SUGP1, TP53, TRAF3
